Paper: PMC13548529
Gene lists read by software from the paper's tables and supplementary files (Rummagene). Names were converted to human gene symbols, whatever the organism studied; row order is not kept.

Column: 12967_2026_8496_MOESM1_ESM.docx-0-Gene; 12967_2026_8496_MOESM1_ESM.docx-1-Gene
Genes (5): DSC2 DSG2 DSP FLNC PKP2
